Gene lists read by software from the paper's tables and supplementary files (Rummagene). Names were converted to human gene symbols, whatever the organism studied; row order is not kept.

Genes (211): AASDHPPT, ABCE1, ACTL6A, ADSL, AMD1, ANP32B, ANP32E, ARHGAP30, ATAD2, ATIC, AURKB, BAZ1B, BRCA1, BRIP1, BUB1, BUB1B, BUB3, CACYBP, CAD, CBX3, CCNB1, CCNB2, CCT4, CD2BP2, CDC20, CDC45, CDK1, CENPF, CENPH, CHAF1B, CHD4, CHEK1, CHORDC1, CLNS1A, CPSF3, CSDE1, CSE1L, CSK, CTPS1, DCK, DDX20, DDX5, DDX6, DHFR, DHX16, DIAPH1, DNAJA1, DNAJC7, DNAJC9, DNMT1, DTL, DYNC2I2, EDC4, EIF3A, EIF3G, EIF3H, EIF4A1, ELAC2, ELP4, ELP6, EXOSC2, EXOSC4, EXOSC7, EXOSC9, FANCI, FEN1, FIGNL1, FIRRM, FKBP4, FKBP5, GABPA, GART, GATAD2A, GATAD2B, GEMIN5, GINS1, GINS2, GMPS, GSPT1, HAT1, HCFC1, HMGB2, HPRT1, HSP90AB1, HSPBP1, IMPDH2, IPO5, KDM1A, KIF11, KIF2C, KNL1, KPNA2, KPNB1, LRRC40, MAD2L1, MAT2A, MCM2, MCM3, MCM4, MCM5, MCM6, MCM7, MCMBP, MIS18A, MORF4L1, MSH2, MSH6, MTA2, MTHFD1, NAA15, NACA, NAP1L4, NASP, NCAPD2, NCAPG, NCAPH, NDC80, NOB1, NSUN6, NUDC, NUF2, OGFOD1, ORC6, PA2G4, PABPC1, PAF1, PAICS, PCBP1, PCLAF, PCNA, PDS5A, PFAS, PFDN5, PFDN6, PHF6, PITHD1, POLA2, POLD1, POLD2, POLE2, POLE3, POLR2B, PPM1G, PPP5C, PRIM1, PRIM2, PRMT5, PSME3, RACGAP1, RANBP1, RAVER1, RBBP7, RBM39, RCC2, RFC2, RFC3, RFC5, RIF1, RNASEH2A, RNASEH2C, RNF20, RPA1, RPA2, RPA3, RRM1, RRM2, RUVBL1, RUVBL2, SAAL1, SACK1D, SCAF4, SF1, SF3B3, SGTA, SHCBP1, SIN3A, SKA1, SKA2, SMARCB1, SMARCC1, SMARCD2, SMC1A, SMC2, SMC3, SMC4, SSRP1, STMN1, SUPT16H, THAP11, THOC3, TK1, TMPO, TOP2A, TRIR, TRMT112, TYMS, UBE2K, UBE2S, UBE2T, UBR7, UHRF1, UPF1, USP22, VRK1, WDCP, WDHD1, WDR76, XAB2, XPO1, XPO5, XRCC3
Column: 13046_2025_3491_MOESM12_ESM.xlsx-Ubiquitylation_Associations-Unnamed_4

Genes (5): ARMC8, GID8, MAEA, MKLN1, WDR26
Column: 13046_2025_3491_MOESM16_ESM.xlsx-DKO_inducibles_for_figure-Unnamed_1; 13046_2025_3491_MOESM17_ESM.xlsx-WT_inducibles-Unnamed_1

Paper: PMC12395873
